Source: Rummagene, which extracts columns of genes from supplementary tables. Genes are given as human symbols even where the study used another organism, and not in the table's order.

Genes (6): ATP5PF, F2, F3, F5, F7, F8
Column: IDRD_29_2032875.nxml--Formulations
Caption: of CBE entrapped within BSALs fluctuated between 39.50 ± 0.87 and 71.27 ± 0.32% (**Table 3**)  Evaluation of the different responses of CBE loaded BSAls formulaeF1F2F3F4F5F6F7F8

Paper: PMC8812757
